Paper: PMC11407025
Source: Rummagene, which extracts columns of genes from supplementary tables. Genes are given as human symbols even where the study used another organism, and not in the table's order.

Column: main.nxml-Table_2-Different_variables
Genes (7): CD8A FOXP3 KDR NBEAL2 SERPINE2 SLC1A5 TCEA1
